Gene lists read by software from the paper's tables and supplementary files (Rummagene). Names were converted to human gene symbols, whatever the organism studied; row order is not kept.

Genes (6): TSHZ2, ZEB2, NELL2, RPL30, IL7R, PHACTR2
Column: 13059_2023_2893_MOESM1_ESM.pdf-19-Unnamed_0
Caption: complex is only dissociated after the addition of a protein-denaturing agent such as SDS [**1**]  Additional file 1: Figure S1-S13

Paper: PMC10078054
